Paper: PMC1976117
Gene lists read by software from the paper's tables and supplementary files (Rummagene). Names were converted to human gene symbols, whatever the organism studied; row order is not kept.

Column: 1471-2199-8-62.nxml--Gene_Symbol
Caption: achieved using the new reference genes rather than the commonly used reference genes (Table **3**)  Comparison of M and V values generated in this study when compared to a previous study evaluating similar tissuesReference GenesRPL13ASDHAB2MTBP
Genes (12): ATIC CCZ1B GAPDH MAPK6 MRPS25 MRPS7 NCK2 ORMDL2 PIAS1 PTDSS1 TKT TRAPPC2L
